Paper: PMC11304246 (part 2 of 4)
Gene lists read by software from the paper's tables and supplementary files (Rummagene). Names were converted to human gene symbols, whatever the organism studied; row order is not kept.

Column: ADVS-11-2400692-s009.xlsx-PAR-CLIP-DAZ1-1_peaks-geneId
Genes (2392): TPD52L2, CFAP157, SETSIP, SPMIP1, FKBP10, CD2AP, RIT1, TIAL1, SRSF3, MYL6, MOCS2, DIAPH1, CTH, PQBP1, DTX2, RPS23, CTNNB1, PSMF1, RFC1, STK32A, DYNLRB1, LARP1B, RANBP2, SULT2A1, UBE4B, CNOT1, TRIM33, ELK3, YWHAE, TASOR2, CAP1, FOXO1, CDC25B, METTL9, PFAS, HAUS4, RPRD1B, RPN1, TMEM14C, PRPF19, LLPH, NAV3, RASL10B, LYPLA2, GINM1, CORO1C, TMED7-TICAM2, CACNG1, RBM7, PSMB7, EMC6, IFT88, UBE2H, ALG13, COL6A1, C19orf67, VPS26C, STRADB, MAP4K3, HOXD13, EXOC5, RAB7A, GPAT4, PATL1, HEATR6, MYO1A, VCP, CERS5, AMOTL1, KRTCAP3, CDC34, PDK2, PDE12, EEF1A1, DNAJC5, MIS18A, PEF1, PFDN1, MYRFL, SON, MAMLD1, RRP36, RPL7A, RPS5, LRRC58, PICALM, MSMP, CRYBA1, C11orf65, MESD, PARPBP, MID1, KIF14, PLPBP, IFFO2, RPS14, HIGD1B, SCYL2, FSCN3, SLC39A14, SSX2IP, RIF1, ATF4, SMARCD1, RAB14, NFIB, NOP2, CALR, RFC3, NF1, ANXA6, AFF1, MRFAP1, SLC38A1, MAP3K13, GNPDA1, CFAP141, ZNF761, ADORA2B, RABL2B, GNRH2, SLC50A1, HECTD1, RPN2, TRIM41, PPM1M, SUCLA2, LMNB2, SPRING1, MRTFB, SAMD4A, SPAG17, PSAP, PARD6B, OSBPL2, GJD4, MIMS1, YTHDF2, EID1, SETD7, FARP2, ZNF618, NDC1, TOM1, CD99, CTSL, GNG10, PSMD4, BCAT1, UQCRC1, RPL37, GDF9, SMIM24, LUC7L2, PARP15, SLC44A1, SLC3A2, NOB1, RGN, CDCA5, OAS3, ATF7IP, TPR, SC5D, CLIC1, RPL10A, ENO3, ZFAND6, TRRAP, SMAD3, AHR, PRRC2C, SLTM, CIT, SLC30A9, EYA4, TOGARAM1, GABARAP, EIF4G1, CCL2, TLE4, ARHGAP29, MBNL3, ZDHHC5, TM4SF1, TSR2, ZNF577, FBXO21, COL6A3, ARL4C, ELP2, AMPD2, KMT2A, THAP8, M6PR, PYURF, GPBP1L1, ATP6V0A2, NPIPB13, RPL4, NFKBIA, NUCKS1, KANK2, SDS, FUBP3, ZC3H11B, COPS7A, AJUBA, CBX6, REP15, GTPBP2, HPRT1, DPY19L1, UTP15, EIF4G3, MYD88, CYCS, TANC1, AGO3, CREBZF, H2AZ2, WNK1, CBFB, TP53, HEBP2, ASB14, CAD, ZNF394, RNF187, IBA57, CCT6A, TAF6, KPNB1, SRGAP2, ITGB1BP2, ANKRD13A, EXT1, SLC19A3, PHF8, TXN2, SEPTIN7, DDHD1, MAPKAPK2, ARPP19, GLYR1, TBX6, ATN1, TPK1, PGD, RIC1, SDC1, NBPF8, PILRB, DCP2, TSN, UBQLN4, TSPAN6, RPL7L1, DENND2B, SSR3, TADA1, SKA1, ZC3H14, DPH7, POFUT4, CTRC, NUP210L, CDKN2C, SNX5, SUMF2, CLTA, ARFGEF1, CCNI, SNX9, DNM1, PCNX2, FAM91A1, ZPR1, RDX, CDK12, TMEM163, PDS5A, CCDC50, CNOT12, TXNRD1, SAR1A, FYN, CD44, GRK2, RPLP1, TNIK, TYSND1, HNRNPA1, CD160, SMG5, BLM, TAB2, PEPD, ADAM10, TOR3A, XRCC6, ENO1, TXNL1, KYAT3, HABP4, SUPT16H, MAVS, RPL6, GTF2H3, NR2C2AP, PTTG1IP, AMBP, ZNF525, HNRNPH1, NDUFA5, NEK7, ABCF3, ACP1, DAZ3, KHSRP, LZIC, RNF44, CMAS, KCNS1, RPL36AL, ALG2, BBC3, CDCP1, MTHFD2, ACTR2, NIPAL4, BEX1, RPS6KA2, SRP14, TOR4A, PCYOX1, ITGAV, AMHR2, GBP4, GSTP1, RHOBTB3, RPS6KA3, SF3B3, WDR45B, ACTL6A, SLC71A2, GPR143, MTERF4, ZFAND5, VRK1, ATRAID, CWF19L1, ZC3H13, PRRC2A, STAT6, STT3A, NCSTN, JPT1, TIMM8A, TBC1D15, VOPP1, IL18BP, NCKAP1, UBA52, CHD4, TTYH3, PDAP1, FBXL20, FBXO22, FOXG1, ENO2, OSBPL10, AMD1, LAPTM4A, KDM1A, FABP5, UQCRH, HPCAL1, ORC2, PRRT1B, VPS4A, METTL2B, USP44, TMEM106B, C6orf89, SDHD, PIP4K2A, MRPS25, PHTF1, ARID5B, GTF2I, WDR82, DICER1, CDV3, C14orf132, TNK1, EIF4H, CCDC86, CHMP2B, H1-5, DRG1, MPZL1, FASN, MED29, ECI1, WDTC1, UBE2E3, ZNF507, TJP1, KDM2A, UNC119, PSMC5, COPS6, HNRNPD, SH3BP2, ST3GAL2, FHL5, ELMO3, DYNC1H1, GTF2H2C, GNG5, TMEM248, EIF2AK2, NADK, FBXL2, TAF7, P4HB, AGBL5, INPP5F, CARM1, CELF1, EP300, AKT2, EIF5A, MLH1, HGS, ERP27, INSIG1, MCL1, PSMB1, RUMY3, BAP1, ERBIN, MPV17, GTF2H2, H3-3B, CDC42SE2, SUCLG1, RSF1, MRM2, TRA2B, AP3S2, SRSF2, MARCHF2, RIC8B, MAN2C1, IFT20, SPCS1, TARS2, ENC1, AP5M1, PKN1, RASA2, ALCAM, ZNF692, SGTA, SIX2, TMTC3, CLEC2L, EXOSC9, TSFM, SAP18, LOC728392, GNB2, RSL1D1, TMEM237, NARS1, RPA2, NOP10, DDX39B, CYP51A1, ELAC2, LMNB1, TRAF7, PYCR1, DONSON, MRPL35, IVNS1ABP, TMEM109, ZACN, KDELR1, DPH1, PRR3, EMP1, NBPF14, GLI3, ZNF703, LIMK1, SPCS3, ZFR, FNTA, VMA22, CYREN, CREG1, HMGA1, TUBA1C, MAD2L1, TNKS, CT45A8, SGPL1, MAP2K4, TTK, RNF167, UBA2, MRPS6, PHF1, PITHD1, HMGCR, GINS1, COG5, UFD1, PIGC, UQCC6, ARHGEF12, RPL27A, RBMX, TSEN34, TMEM245, TMEM258, JAK1, PRRC1, TANK, ZMIZ2, DYRK4, DDAH2, PPP1R2, HOXB2, ELK4, OCLN, IPO5, RPL35A, KLF13, RPL8, CARS2, LANCL2, PFN1, MSL3, SDCBP, PTP4A1, CCDC138, CLDN15, HTRA4, HDGF, HNRNPF, ZFYVE21, CPSF2, B3GNT4, COX7A2L, PAICS, SACK1D, CUL9, LAMP2, NEK9, COA5, DGLUCY, CCND1, GALNT10, TFRC, ZNG1A, CNIH4, MBD2, DPYSL3, ARHGAP11A, NOTCH2NLA, TFDP1, SELENOT, MAPK8IP3, FTL, IGFBP4, HMGB1, PWP2, KIF7, SLC35A4, DAZ4, SDC3, ZNF787, FAM120AOS, USP19, BRI3, JADE2, MORF4L2, DAB2IP, TSC22D2, PTDSS1, FAM89B, CT45A5, TOP2B, SRP72, GINS3, PSMB3, ACTN4, EPHA2, GNB1, MICB, GORASP2, PLP2, DDX56, ATXN7L3, CXCL16, FOXO3, IFT70B, SIGLEC6, PCNX1, WDR12, DCP1A, ARID1B, ACOT2, JOSD1, SMNDC1, FXR1, FEZ2, TRIM28, TIA1, LMAN1, MARCHF6, MMACHC, CD109, GLO1, DCBLD2, USP53, RAN, RPS18, USP21, RPP14, TMEM59, HNRNPA2B1, SUZ12, TRIM32, HES7, UBN2, EIF2S3, MDM2, KCNJ14, DCLRE1C, LPCAT3, CSDE1, TTLL3, RPS16, PGAM4, TARDBP, RPL9, FNDC3B, MSH2, TFAP2D, PAFAH1B2, UTP4, EIF2AK1, AXDND1, TSG101, BLTP2, RACK1, TMCO1, EMC1, PPIL1, MYO1B, C1orf54, PLEKHB2, SNX13, GTPBP1, SIX5, UNC13D, NPTN, NDFIP1, TP53I13, NFE2L3, TOGARAM2, CEACAM19, RPS10-NUDT3, PEG10, ZCCHC7, LRIG1, PSMD10, CNIH1, SPDYA, ERRFI1, ALKBH5, SRRM1, RAB35, POLR1H, CD63, DCK, PPP2CA, SCAF11, PGK1, BCL7B, STAG2, NBPF26, CCT3, FLCN, SMDT1, GP5, SNORC, FOXP1, LIN52, RRP1B, SMAD5, GLIS3, CDKN1A, RPLP2, GTF3C4, PSME4, DHRS13, TGFBI, SAFB2, ATG12, PARD3, AMFR, EIF4G2, SLC26A9, ZCCHC3, NPM1, PSMC2, CAB39, GPHB5, AEBP2, TRIP12, KLHDC9, HSPA13, DNTTIP2, ZNF587, SMARCE1, RBM25, MANF, KDM1B, AVIL, MDM4, MEIOC, ADNP, PTK2, ADGB, ANLN, UBE2V1, ARPC5L, NAA50, MRTO4, NRP1, DDX18, FKBP11, IPO8, PTPN11, ATP6V1B2, PLEKHA3, ZC3HAV1L, HSPA6, MRPS27, APH1B, TREX1, TMEM39A, GET4, ZBTB39, SEC31A, KIAA1143, MAP3K12, ENSA, SPG11, HSPE1, ILF3, TOR1AIP2, ZNF84, ZBTB25, SLC39A9, ADD1, RGPD3, FDFT1, PPIA, CCDC34, MBNL1, PLEKHO1, USP34, GOLGA3, KCNMA1, MAPK8, AFDN, CISD3, DCAF13, CKAP4, CCDC28B, EIF1, TIMMDC1, RAP1B, SLC15A4, DNM2, ITGB1, ASIP, CD37, NAMPT, TM9SF2, FICD, IQGAP3, OR6S1, CEP55, PYGO2, PSMD2, TSC22D1, EEIG2, MYBPC1, HSBP1, SP3, VAPA, ILF2, L3HYPDH, ELF3, TUG1, HNRNPR, UBE2J2, LBH, B2M, SMN2, AK2, PIGO, MBTPS1, SLC35F2, SH3GLB1, CT45A9, MMP23B, MARCKSL1, UHMK1, NBPF12, GNPAT, TADA2B, HACD2, CALCOCO2, RANBP6, TUT1, SRFBP1, EMP3, MLF2, SEPHS2, TIMM22, SSH2, QRFP, CDS2, PEX39, SLC30A7, PDPR, ZNF513, DHX37, EIF3E, CAPZA1, MATR3, TUBG1, GID4, ZYX, DNAH11, BRK1, CALM2, FAM53A, SERP1, ZNF490, SELENOH, MAP4K4, IRF1, RMND5B, PPP1R10, RPL7, MACROD1, SLC7A1, PRR19, ELOC, CDK17, SF1, SLC1A5, LARP1, DAD1, PDCD2, RAB5B, DSC3, EIF3H, FCF1, AP3M1, GFUS, ATP1A1, HNRNPL, TMX3, NUDCD3, LRRC8C, MMS19, NGDN, MAPK13, DHX9, DPH2, ACAP2, FXR2, MARVELD2, ARIH2, H1-4, HMBS, WAC, LASP1, TRUB2, NRAS, DAZ2, SSR1, ADIPOR2, SLC60A2, TNRC6A, LOXL3, CHST12, NPHP3, SVIL, ATP6V1E1, SRGAP2B, ALG10B, ALG1, PPM1B, STIP1, MTDH, USP13, ZNF765, ZNF275, TWIST1, TACC1, DPYSL2, AAMP, RBM15B, XPR1, CBX3, E2F7, PNMA2, NOP53, FNBP1L, FOSL2, CDC42SE1, ABCD3, HSP90AA1, TAX1BP1, DAZ1, PLAC8L1, PPP4R2, NRN1, RAB5A, TPRG1, EIF5B, DDI2, SSPN, COQ7, PRKCSH, MACROH2A2, TXNDC5, MARCKS, VAC14, IGF2R, MDP1, SNRPA1, PDSS1, PAWR, PPM1L, WSB1, PXDN, TTLL12, ZNF148, ETS2, HNRNPM, VAT1, TINF2, C10orf53, REEP2, JUN, CANT1, SBNO2, GNB5, TOR1A, LIN7C, LINC02798, ALDH1B1, MPPE1, MTERF2, NRF1, ZNF26, SEC22B, PEBP1, FIG4, SPTAN1, LGALS12, ZNG1B, TFCP2, LRP10, RERE, NCAPD3, XDH, CAPRIN1, C3orf38, TTI2, EIF5A2, PTMS, SRPK1, UPK3BL2, LDB1, CRKL, RAD1, POLR2D, SKP1, HCRTR1, PIM1, NKX2-4, EIF2B2, SLC20A1, HOXC6, SHF, XG, SLC25A37, FLT1, DDX6, LHX3, SCO1, PRKDC, GPS2, PLCG1, FOXJ3, NAA38, SPX, B3GALT9, PDIA3, ABCC5, KDELR2, RBM22, UTP20, ZFP90, RBM6, SYPL1, DVL3, ARIH1, GLUL, PGAP2, GMDS, DCAF10, SLC6A15, CD83, POLR2M, MRPL24, EIF2S1, RGPD6, NAP1L1, GPX4, BAG4, MYO9A, IMPA1, NACC1, PTGFRN, ETF1, CERK, NSF, ITGA5, DTNA, PRRT2, CNN3, SH3BGRL3, TOMM7, AP1G1, MAST4, DAAM1, SIDT2, THBS1, ARL5B, STRN4, NBN, EEF1G, CERS2, MOGS, SMU1, FAM114A2, RRAGA, THOC5, FGFR3, DOCK7, PACSIN2, SRPX, MIDEAS, LYRM7, UBE2B, FAM111B, TFAM, PNMA1, BBS2, TAF15, GANAB, DUSP18, SECISBP2, EIF2AK4, SLIT1, FAM111A, DCLRE1B, MEIS2, PSMB4, LEPROT, ZIC2, APP, KLF16, CSNK2A1, CLDN12, DDX3X, ZDHHC7, TNFRSF4, GNGT2, KIAA0930, TMSB4X, MMD, LSM14A, CAV2, CLCC1, COA1, FUBP1, SLC38A2, ERAP1, CCN1, ATP5F1A, SF3A1, TNC, UCP2, CS, ATXN10, PABPC1L, PPP2R1B, TBK1, SACK1E, TC2N, PLK2, SLC39A8, FLOT2, PPIL4, SETX, GPR3, RPL18, GAL3ST1, C1orf216, CHCHD2, MGAT1, RPL18A, RPP30, ZNF677, LARP4, CT45A2, C9orf43, NBPF19, AHSA1, STX17, SLC2A1, TMEM33, PLPP5, BIRC6, MTMR4, FAM177B, OLFM2, SRF, UNC45B, C6orf163, ZNF322, PGAM1, ITSN1, NAA15, STARD7, CLASP1, SEL1L, ERCC6, FAM76B, YDJC, COLGALT2, ZNF281, NSD2, C5orf24, CMIP, FAM229A, TPT1, PPIP5K2, DBN1, RETREG2, RPLP0, AUP1, UBE2S, HNRNPC, NBPF11, THAP5, DNAJB9, SRSF1, SLC41A1, HSPB1, GFOD2, BANF1, EMC8, GPD2, RBPJL, NUP62, YWHAZ, ID3, JUND, SKIL, SNRNP70, PPIF, COPS5, GPX8, PPTC7, PCED1B, RILPL1, PDE4D, KMT2D, CNOT8, COQ10B, RALGDS, NUS1, CAPZA2, GDI1, PALM2AKAP2, AKAP12, TIGAR, ZNF22, BACE2, TNIP2, ARHGEF4, SEPTIN2, VGLL4, IKZF4, SERPINH1, ARPIN-AP3S2, SLFN11, CTTN, PYROXD2, FANCD2OS, ALYREF, PLAU, DDX55, TAGLN2, UXS1, GTF2E2, HDLBP, MKLN1, ISG20L2, VBP1, CRLF3, CCDC13, CCIN, ANP32A, MYBL1, BCAP31, SYNJ2, CD82, TTLL5, NONO, MRPL30, APLP2, OLFML3, NDE1, CBX1, DAZL, CTNNA1, RAI14, TFG, CALD1, SLC71A1, CPSF7, EIF5, GSN, HSP90AB1, SMPD4, RBFOX2, GRAMD2A, FBXL14, DAZAP1, NT5C2, PHAF1, RPL24, GPATCH2L, TBL1XR1, TBCD, YTHDC2, TMEM223, TCP1, ATMIN, MED28, KITLG, ARL1, NSD3, CLSPN, NPIPB12, TMEM164, FBXW2, SPATA21, CDC40, FBXO4, HSF5, TMED1, NDUFA11, HAPLN1, NOTCH2, CSE1L, NFIC, MOV10, GDE1, ARF4, PIH1D1, CDK2AP1, SYN2, CDIPT, TNFRSF1A, DGKI, RPS6KC1, CRTC2, KIF20A, GPI, SLC1A2, STEAP1B, FGFR1, CD276, MTX3, ZNF644, SELENOV, MCM2, TECTA, HDHD5, SYNGR2, PLBD2, EGLN1, TRMT13, PEX19, KANSL2, VAPB, USP46, FAM13B, PSMD5, PHACTR4, PLEKHA5, TYRO3, KDM4B, TRMT1L, LMOD2, SEC11C, VAMP4, LRPPRC, CASP7, ATAD1, SLC25A32, HDGFL1, FUS, KHDRBS1, RPS28, MAP2K3, HIF1AN, GLOD4, MEX3B, VEZF1, PIP4P1, H3-3A, H4C15, CPSF4, ZFX, TRA2A, HDAC1, CHRNA9, TPST1, OR5B21, AKAP13, KMT2C, PUM1, CHD8, SRSF5, SSBP3, AP1M1, CTNND1, MSL2, AGO2, QSER1, GAL, ATP5MC2, DNAJB6, MKRN1, CMTM3, SLC25A3, PABPC1, CHTOP, CSNK2A3, TCEA2, RAD23B, FES, EI24, FHL1, POMT2, ADGRB3, ANXA5, PPHLN1, NRBP1, HSPA4, FTH1, HJV, ZNF561, RGPD5, IDH1, LIMA1, CCND3, CD24, GPBP1, RSL24D1, ATL2, PUS7, INPP5E, ZNF845, CDCA4, PID1, GPX2, C6orf62, C8orf33, RFPL4A, PPP4R3A, UBE2M, RAB18, TIMM13, RENBP, RPL36, GMPS, NME2, DDX23, STRAP, KLKB1, MMS22L, INO80E, WEE1, ZNF324B, NUTF2, PRKD3, NUDT4B, CXCL13, PRDX3, UQCR11, STC2, PSMA1, ITGA2B, SUGP2, POR, IRGQ, PMP22, MET, RBBP4, BMAL1, RHOC, ZNF655, MCUR1, DDX17, APH1A, HYCC1, SAMD5, RPL13A, BEX3, CEP170B, NAA30, FKBP14, MRPS26, CDC26, MKI67, TULP3, TPM4, ATP6V0A1, HNRNPU, HOXB3, CDK4, TMCC1, VIPAS39, ZBTB9, COL27A1, AGFG1, RYBP, DDX47, CLSTN1, PRKAR2A, RBM23, PKM, MAP7D1, BZW1, ADAM17, ITSN2, VANGL2, STK38L, USP22, C11orf58, DYNLT1, RGL2, BAHCC1, BACC1, DDOST, GCN1, SLC29A1, LENG9, FOXK2, DNAJB12, HFM1, CLIP4, C1orf56, GLS, ATP2A2, MED26, BLCAP, STAT3, CHD5, CHRAC1, YWHAB, SLC35E2B, MED13L, TIGD3, CLTC, REXO2, HNRNPUL1, PERP, IZUMO4, PCDHGC3, TIMM17A, TRIP6, CCDC97, GLRX2, NKTR, FAM131A, POLR2B, RFLNB, CACNA2D4, KAT7, DHX34, H1-0, IGFBP2, BRD3OS, FCHSD1, ADSL, GYS1, SEPTIN9, LSM4, EIF3C, ZNF286A, PRKAR1A, BIRC5, MNMIP1, PLXDC1, ULK3, CT45A7, DVL2, ELOF1, ZNF318, AUTS2, HOXB9, LSM12, KANSL3, RNF141, GCLC, SDE2, RPS13, SREK1, SKI, DYNLL1, XPO1, CCNL1, POLR2K, MAP3K1, GMPR, CSK, BRD2, LARP4B, DLX1, TUBB4B, KLF4, ZNF599, LSMEM1, TNPO1, GCAT, NOXRED1, PKP4, SRRM2, HPF1, SMC2, ZBTB43, SRPK2, HNRNPA0, TMEM235, NUP42, LPCAT1, MVP, HBEGF, MAML1, SDR39U1, AZIN1, EPHX3, TRIOBP, TXNDC16, MSRB1, NPIPB5, THAP12, INHBA, PPP1CB, ANO6, FLNA, PEX11B, FAM120A, SRXN1, NIBAN2, CDK11A, SCGB3A1, CPNE2, MIER1, TSPAN13, S100A16, OAZ1, CYTH1, ZMAT2, HACD3, IFT43, NCAPH, RFPL4AL1, SPEN, API5, BAZ1A, ZCCHC9, ATP5MF, ZNF512, SLC46A3, SPOCK1, ACTB, GDI2, PROSER1, ACTR8, NPIPB4, PRKAG2, HMGB3, OCIAD1, PEA15, CFAP44, MYO15A, RNF11, HOXA9, PGM3, ADPRS, XBP1, MAOB, CDK2, UBE2V2, SUMO4, NUFIP1, ERH, NT5DC4, ANXA1, EIF4A2, USP10, SRP54, FKBP4, RNF225, GOLGB1, KANK1, PTGES3, HNRNPK, IFNGR2, USP11, RPL23A, EWSR1, PCGF5, GAPVD1, LAMA4, FOXD1, UBQLN1, KPNA3, CD164, UBE2A, MAN1A2, MEX3D, ATP5F1E, PPP2R5C, HSPH1, MYO9B, GSTM4, CDC23, MAT2B, PCBP2, PVRIG, ORMDL3, ACIN1, MYBPHL, BICDL1, MXRA7, CFP, IGF2BP2, LGALS3BP, NANOGNB, LUC7L3, UBE3A, HSPA9, COL1A1, COX7A2, RABGGTB, PANK2, ASB13, SURF4, PARP1, WDR18, RPL10, GADD45A, MED13, LMAN2, TSPAN14, ZNF267, PLLP, ORAI2, RIC8A, AZI2, EIF3B, TIMM8B, PDLIM1, PNISR, ABL2, C12orf57, PCMT1, CAPZB, FAM199X, XPO5, AREL1, VASP, TBC1D20, PPP1R12A, AMZ1, EXTL3, KIRREL1, SLC5A6, CCDC159, OIT3, ITM2C, H3-5, MCRIP1, NBPF15, ARHGDIA, TKT, POLE4, DSE, GUSB, SFPQ, NAA11, ZNF207, SNX30, ARF5, DIMT1, ARHGAP11B, ANAPC13, KAT6A, ZMAT3, IFNGR1, SMC4, TXNL4A, ZNF706, MCTP2, RBM26, RUMY4, SPMIP6, GRPEL1, GRINA, BEST2, AVL9, INPPL1, NCLN, PMF1-BGLAP, NBPF1, PNKP, POLR1F, AHCYL1, BBS9, MIF, S100A10, ITPRID2, OMA1, CPNE8, KAT14, SRSF10, TXLNG, TTPAL, RTL6, PLAUR, VPS39, PPFIA4, MINDY3, PXDC1, UBE2D3, SENP2, RCC2, PLEKHM3, DERL1, CT45A10, XPO6, PPP1R11, WDR1, C9orf78, ZNF853, QKI, STRADA, ANAPC5, ARG2, TMEM165, HNRNPA3, LBR, FAM3C, HOXC8, PRPF8, CTDSP2, GRAMD1A, MRGBP, LAGE3, ENAH, KIF5B, ATP1B3, RTN4IP1, NHSL2, RNF183, UBQLN2, DIP2B, BRD10, EPHA1, FTCD, ACVR1, PDLIM7, PHEX, PSMA6, GBF1, PARP12, IPCEF1, TCEAL9, MMP14, FAABTP, SLF1, DPY19L3, IP6K1, CPEB4, MSL1, ASPM, CHERP, NUDCD2, LTO1, TM9SF3, NAT10, H3C12, IDS, ANKUB1, APEX2, EGFR, PIH1D2, HUWE1, ABCF1, PSMD11, RNF4, ACCSL, TM2D2, AP2M1, SMC1A, ATXN2, MED6, ATRX, PHC3, CNOT9, ZC3H11A, C9orf40, ATP11B, SOX9, PUM3, PABPN1, CTSB, FIGNL1, NR1I2, MRPL17, ARV1, DCAF17, TOPBP1, PCNP, USP39, EPHA10, KBTBD2, LITAF, HDAC9, ICE1, PLOD1, RPL3, CPNE3, TOMM22, STK17A, PTPN3, IGFBP5, LRRC20, SUPT5H, YME1L1, SF3B2, ERICH6B, FYTTD1, TUBA1A, TMPO, SPNS2, CENPU, COTL1, MAPKAPK3, FAM107B, FBXW11, TFAP2E, HIPK1, PPARD, POLR2A, PRSS23, FOXK1, PHF23, CRCP, LYN, CLPTM1L, SET, ACTG1, CANX, RAC1, PCDH12, RFXAP, GATAD2B, PRIM2, SND1, SARAF, ARHGEF1, DST, REC8, CCDC88A, RHEB, SIPA1, PRKAA1, PHLDB1, ERO1A, H4C9, HOXA10, GRB2, TPBG, PNRC2, TCF7L2, KIFBP, THOC1, PHYHD1, ZMYM3, LMBR1, URM1, SYNPO2, ADAR, VMP1, DUT, MAT2A, PMPCB, SELENON, RPS6, TMF1, LAMB1, SLC35A2, FZD9, EEF2, FRMD7, ZBTB6, SMAD4, OXA1L, AKIRIN1, GRB10, SIPA1L2, C22orf31, EPHB2, MROH8, CAMK2N1, H3C2, MIMS2, CDK6, TRIR, MRNIP, NAV1, CCDC71L, VEGFA, PRPF38A, ARPC5, VGLL3, SBDS, RGPD8, C5orf15, ZFAND3, PDXDC1, CFHR4, MTHFD1, EGFL8, PTP4A2, HIF1A, CASC3, GUCA1A, PPP2R2A, DNAJA1, SNU13, UCHL1, PARP6, RBPJ, IST1, TNFAIP1, PITX1, FN1, CEMIP2, PPIL2, ADIPOR1, DCAF7, SFXN1, UTP11, XRCC5, RPL17, SMG7, H4C2, PAQR3, ELF1, EGR1, FBXO34, SNAPC4, ALDH1L2, RPL13, PAK2, DAZAP2, ZNF121, CNOT7, ACTR3, FBXO7, CYRIB, RB1CC1, AP5Z1, CYB561, BBX, LRRC8A, NOC2L, OSBPL7, SIGMAR1, GAB1, RBM34, CDK5RAP2, DR1, RPS15A, COPRS, STMN1, UBL5, CNOT6L, MPRIP, TRIM16, H2AJ, BTF3L4, NSMAF, EIF4E3, XKR8, SELENOW, DYRK2, ZNG1F, PRNP, SNRNP48, FSCN1, ZNF595, LAT2, ST3GAL6, ORMDL1, PSMC3IP, PRPF3, EFTUD2, CREB5, TOMM70, TSLIG2, RNF34, TOP2A, EFCAB9, HMGN2, TSLIG3B, ITGB7, NDUFS5, PDCD7, SLC35E1, TMBIM6, SLC9D1, BCAR3, NOL11, SIX1, XIAP, AHNAK, RPS4X, FAM209A, POM121C, SAMD1, CD81, WDR74, ZBTB35, ERGIC3, TMEM39B, CHPF, RNF220, TRMT10C, IL40, INCENP, NDUFB9, CTF1, TLN1, TMEM127, BLMH, RBM4, CFL1, EARS2, PPP1R8, NPEPPS, VIL1, ZNF280B, CKAP2, ENTREP3, SNRPD2, MRPL42, FAF2, H4C14, TMEM120A, SHISA5, S100A11, BTF3, FBXW9, PER3, BAG6, ZC3H18, PPP1CC, UBP1, BUB3, HAUS2, H2BK1, ATP6V1G1, TRAM1, POLR1A, NOL6, ZYG11A, GLUD1, ATP6V0B, NUSAP1, ZNF544, HP1BP3, GUCA2A, MFN2, ANP32E, CIRBP, CKS1B, LEAP2, CAMSAP1, TUBA1B, BCLAF1, TMEM250, BSG, MAPK1IP1L, DDX42, UPK3BL1, ZNG1E, CRNKL1, CD274, SPEF1, RHNO1, EFCAB6, ATP6AP2, AHCTF1, MTMR1, PTEN, YAF2, HSPA8, CSNK1E, PDCD6, RPL35, ARL5A, PSEN1, TNS3, GAS1, CMTM6, RAB11A, EIF3I, TMED9, RACGAP1, RC3H2, PPP1R14B, COX6A1, CACUL1, TUBB, SMIM30, TNFAIP2, EZH2, RTN4, EIF5AL1, TEF, PNN, GTF2A2, RPL11, HEATR1, KCTD3, HYPK, HLA-E, ANKRD52, UBE2W, WNT5A, RNF145, ATP6V1C1, CDH24, ATP5F1B, SNX12, RPS26, EFHC1, NBPF9, SMN1, PMAIP1, PSMC4, ZNF81, CHTF8, DKC1, PRPF38B, C2orf69, NET1, TMEM208, RAD21, ACTR6, MCM3, NSUN5, IQGAP1, TMEM240, F3, HMCN2, PSMA3, NAP1L4, RUFY3, UBE2C, KPNA2, FURIN, DAPK2, ARHGAP1, PLEKHG3, C5orf34, STT3B, SMIM41, ZBP1, YKT6, ASCL5, ZFP36L2, SNRNP40, KLF5, HYAL2, CADM1, SELENOS, GARS1, HSPD1, CRACD, UQCRHL, FTCDNL1, BIRC2, CSRP1, E2F6, SLC25A38, NECAP1, SPPL3, UBB, CLN5, TIMP2, SAMD4B, CSNK2A2, RC3H1, ARF6, CHMP1A, SRSF9, WWTR1, ADPGK, RBM33, ATG13, RNPS1, PRELID1, TCF3, SETD4, KPNA4, NPLOC4, CD151, ANP32B, RABL2A, SERPINE1, NDUFAF4, SLC11A2, RNF41, BOLA1, CCNH, MTRF1L, SLC4A2, OPN1SW, BTBD3, TSPAN3, HDAC2, GOLIM4, SLC37A3, MMP2, TSSK6, LMBRD1, NMD3, VAMP3, DERL2, RABGEF1, CTBP1, SLC35H1, GUCD1, RBM39, JRK, NUMB, HMGN4, PACS1, RRM2, MAPK1, PAPOLA, RAB11FIP2, DDX24, TSHZ1, LOX, PDHX, CENPA, IL7R, ZFP36L1, KIAA1217, ZNF586, BBS10, RNF20, TTC21A, GCNA, FKBP1A, CKAP5, GLRX5, CEBPG, SLC25A5, B4GALT2, RTF1, PIGM, ALDOA, VASH1, NFIL3, MYH9, H1-2, RBM3, GLB1, ACAT1, CCT2, BPNT2, SPARC, RPL29, CDC42EP4, EFR3A, GSK3A, GAPDH, TMED4, BSPH1, RPL15, MYO5A, AOC2, RUMY2, PCLO, MTMR6, NUP58, IL6R, RCAN1, G3BP1, SEC61A1, KANSL1, ESYT1, SDHC, SYN3, PDLIM4, RUMY1, SAR1B, NUP98, GDAP2, UNC93B1, CPSF6, NDUFAF7, DNAJA3, EFL1, POLG, KIF20B, SREBF1, GLIPR2, GPX1, E2F8, CFAP126, UBE2D4, CGGBP1, AAMDC, CNTF, CT45A6, UBE2N, RFK, PDGFC, SNX7, FADS1, EPB41L3, ERCC3, ARPC1A, TM7SF3, DRC1, ADCY3, DBNL, PKN2, CD180, RPS3, GON7
